Paper: PMC12847407
Gene lists read by software from the paper's tables and supplementary files (Rummagene). Names were converted to human gene symbols, whatever the organism studied; row order is not kept.

Column: Table1.xlsx-S2_DEG_high-Unnamed_0
Genes (1224): SMARCA1, FBLN1, NDUFA3, IRF3, DCUN1D1, SMARCC1, SUB1, PGLS, FABP1, LIME1, ERGIC3, RCAN1, CD9, NBPF14, AZGP1, MAT2B, VIM, MFGE8, GINM1, KLF13, SDC2, COX7A2L, KANK2, ROBO4, BST2, CTBP1, CLIP1, NT5DC1, ANKRD52, ZMYM4, ITCH, MAGI1, EPB41L1, PLEKHG2, TALDO1, HNRNPCL3, CLEC11A, SMIM26, HSPE1, STXBP1, PARP4, EIF3E, ASMTL, C4B, LAMP1, RAB1A, SLC25A46, CREBL2, ERBIN, UQCRC2, SEL1L, SECISBP2L, BACH1, ZNF516, DIO1, SSRP1, ROCK2, EHD2, ILK, RAB5C, ID3, SLC3A2, CRIP2, GALNT1, EFNB1, CPEB2, PTGR1, ID1, MARK3, SLC67A1, METTL5, GLOD4, TM4SF1, PRKCA, ANXA6, NOP9, STRN4, SSR1, DAZAP2, RIDA, RAB11A, HS6ST1, MLLT10, LDHB, CTSZ, TBCA, AHNAK, MED13, SRSF8, ST6GAL1, ERG, TMEM174, SPPL3, CHMP6, PRRC1, SFT2D2, HNRNPH3, ATXN7L3B, SUPT16H, RNPEPL1, RBM23, PTMA, PPM1G, KIF12, PARP6, BBS2, SIAH2, KIAA2013, TSPAN4, PDZK1IP1, TCIM, UIMC1, LAP3, ATRN, LGALS1, NRGN, PCNA, SCYL2, PTPN1, DICER1, GABARAPL1, ZW10, NHERF1, DAG1, RAB5A, SLC22A6, COL1A2, GPN1, AK4, SLC25A5, SPTBN1, FMNL3, DMXL2, BMI1, FN3K, TCEA2, POLR2L, PLEKHG5, VKORC1, RBBP7, CREBBP, SMAD4, MORF4L1, DRC4, RAP2B, FKBP2, ULK1, OBSL1, GEM, FKBP8, BNIP3, APLNR, C12orf57, ATG4B, PDZD8, NSUN5, PHIP, RAB6A, EDNRA, PHLDB2, SPRED2, LFNG, PSMA6, ILF3, SETD3, EIF3G, CTSA, SEC22C, BKGD, STX3, ATXN10, PNRC2, CBLB, NOL8, EIF3L, TRAPPC1, CLEC3B, ATP6V0D1, NDUFA5, TNS1, PPIB, KLHDC8B, PPP2R5C, ZNF506, KHSRP, RNF168, H1-4, COX4I1, CLTC, TFG, RPL10L, GGT5, ARPC5, PPP4C, TXN, DPH1, POFUT4, CRK, TPD52, CLTRN, FCGRT, STMN1, EIF2B1, NR2F2, MAPKAPK2, MED29, LRPAP1, PRAP1, IL32, RIMKLB, CYB5A, CUX1, UBE2E2, FXYD2, ALDH4A1, SF3A2, ATP5F1A, WASL, MED15, FRY, RFK, CAMK2N1, IFNAR1, DHRS4, COPRS, SLC6A19, TRPM4, BRD9, GATD3, SH3GLB1, DNM2, PCGF2, GLYR1, POFUT2, TCEAL8, PFKL, ZNF91, HPS4, EEA1, S100A11, ASXL2, AKAP12, HSP90AB1, MRPL43, ANXA11, GSTP1, FBLN5, RUNX1T1, PABPC1, BANF1, PSMD4, GNPTG, GAK, VEZF1, GOLGA6L9, WASHC1, ARHGEF10, IP6K2, SURF1, CSDC2, CD46, GHITM, TIMM23, TACC2, CLOCK, CAP1, MAPK1IP1L, BCL2L13, COL6A3, CCDC6, SCAF11, PKM, DARS1, TMBIM6, HINT1, FAM204A, PHF10, TRA2B, NREP, SELENBP1, DVL2, SYNRG, HIBCH, GADD45GIP1, CBFB, KHDRBS1, SYMPK, ABHD17A, ASAH1, RABAC1, NFATC3, HEBP1, MINDY2, NUPR1, EIF5A, ATP5F1B, AHR, DCBLD1, GALNT11, SNRNP70, CALCOCO1, HOMER3, RIGI, CALR, ZNF417, RAC1, GSTK1, CCDC198, GDA, RFNG, SPRED1, TMEM258, NINJ1, LONP1, CHMP1B, YIF1B, TSPAN1, SEM1, BNIP2, EFNA1, MRPS18B, DYSF, C1R, ZNF383, REEP5, RAVER1, LPCAT4, PPP4R2, ECHS1, RPL13, LGALS3, TM9SF2, PTPN21, TXNL1, VAMP8, PSMB9, TEAD2, FAM162A, BUD31, NDUFB2, NDUFB10, CLNS1A, PHC2, ADCY6, MCTS1, MT1G, MIF, PAPOLA, RBPMS, SORL1, MT1F, VTI1A, DLGAP4, ARRDC3, FLOT2, COPE, ANTXR1, SMDT1, U2AF1, PTN, HNF1B, PLCG2, FZD1, RALB, CTTNBP2NL, TOP1, ARHGEF17, CST3, ATP5PD, ADA2, PCSK7, GATM, ANKRD36, ATP5MJ, SSBP3, ERP44, FASTKD4, SNRNP40, MIOX, NCOA6, TSPAN31, MAGT1, SEMA3B, MXRA8, FLNA, TFPI, PIP4K2A, MGST3, LAMC1, PTGES3, KDSR, MAPKAP1, ILF2, ATP5MC3, DPEP1, PRPF3, MT1HL1, BAP1, DBN1, TAPBP, NEO1, UNC45A, SPARC, VPS28, PAX2, MRPL57, PMEPA1, STK25, HMGN1, PKD1, PBX2, SNRPG, PSMA7, PATL1, SAR1A, COA8, ZC3H13, ITM2C, SLC25A37, PPP1R14B, BRMS1, NIPSNAP1, ATF1, ZNF254, PPIG, AARS1, SERINC1, PSMC1, ARSD, MEN1, CD151, UBL5, CTDSP2, VASN, ALDH7A1, FARP1, ANK3, PLG, TADA3, B3GAT3, H6PD, FAAP20, FRZB, FBXO9, RPN2, NDUFS3, MYL6, SNRPF, HACD3, RPL15, MAOB, COX5A, MMP24OS, SNX2, CLINT1, HBA1, GATD1, CTSC, TRIM52, LRPPRC, IFNGR2, INO80E, UCHL1, FXR2, REPIN1, LRRC41, EIF1AX, BRI3, ACSM2B, MARCKS, CNPY3, EEF1E1, SRPRB, TRAPPC3, KCTD9, FAM234A, CTSB, SPTLC2, PET100, RNF11, GOSR1, ZFAND6, PLPP1, PTPN11, EVL, PCBP2, EIF3H, CNDP2, SUCLA2, SELENOO, SCARB2, NDUFB5, RASA1, CSRP1, SLC35H1, ATF6B, POLR2F, SKP1, NEBL, FGF1, ARL2, SIRT2, FBXO8, MOB3A, HSPA6, HNRNPC, ZNF207, GNG11, BEX3, C1orf21, QSOX1, ATP2A2, PLXNB1, UROS, FAM13B, MMP14, PLXNB2, PCSK1N, GIT2, CHERP, CIZ1, ARHGAP29, FHL2, CALD1, COX15, CMIP, SLC6A13, ST6GALNAC6, STK38, PRKCSH, DDOST, CBX6, CBL, MICOS13, RNF44, CALML3, MAPK1, PRELID3B, RAB5IF, LAMTOR2, LGALS3BP, STX7, ACTL6A, SF1, SLC43A2, HNRNPDL, GRHPR, LEMD3, ACSL4, DPP4, UPK3BL1, ALDH3B1, BAG5, CXCL14, NOP56, NDUFB7, CALHM5, TMEM130, RPS15A, AKAP17A, PTBP3, EIF3C, LAD1, EMP3, KIAA1217, ACTA2, NDUFB8, GPNMB, USP11, RAB8B, EPS8L2, VDAC1, CDH11, RPSA, RSPRY1, HSPD1, C18orf32, SLC7A7, PILRB, SCNM1, SREBF2, PPP5C, KIF13A, GALNT18, EEF1D, BCL9L, ARHGAP1, RAP1GAP, PSMB3, KCMF1, PIGR, IQGAP2, SAMD4B, SHFL, TMEM94, IDE, NBR1, RBMS2, HSP90B1, CAND1, SMIM7, STAT3, HCFC1R1, MYL9, ARL6IP1, FKBP3, BCL2L1, CTDNEP1, SAFB, DUT, RARRES2, MEX3D, SMARCE1, HSD17B10, RAD23A, NDUFA2, XAB2, PSMB2, TM2D3, LTBR, NAT8, SLC35B2, HABP4, AMOTL2, MTPAP, RNF187, CDK4, GSTA1, NDUFV1, MYOF, NDUFS4, LUC7L, CLTA, TMEM230, CDK9, SGTA, RPS24, GTF2I, BMP7, RAB2A, SARS1, LUM, CNN2, ZNF385A, NDUFA1, SLC3A1, TBXA2R, UBA3, GGNBP2, CGNL1, GANAB, PNPLA2, TPP1, MED21, SMIM14, PDAP1, TMEM43, FAM20C, POLR2E, BDH2, SRSF2, SP110, ARRB1, TMEM234, CAMK2D, TIMM13, CYFIP1, SVIL, TNC, TNNT2, CSNK1G2, EIF6, CHMP2A, MAP3K3, RUSC1, CCN2, GLIS2, ATAD1, EIF2B4, ATP5PB, VCP, TRAK2, H4C5, SLC22A8, FXYD6, CCND1, NRBP1, CDH1, FBXO34, DPYS, BACE1, EIF3F, PKHD1, ZFR, BBOX1, RCBTB1, EIF4A1, PSMF1, UQCRB, PPP1CB, KIFC2, ISG15, ATP5F1C, TMED4, PPP1R3C, TCEA3, PRKX, CTTN, FDX1, SLC25A3, RAB11B, UQCRC1, TRIP10, CD109, UBTF, PPP1R13B, JMY, PPT1, PSMA2, BAX, PRXL2B, CIITA, COL27A1, TINAGL1, NCK2, NDUFAF2, GTPBP1, RSU1, TIMM17A, EVC, IRF2BP2, GOLIM4, CCT5, COQ2, API5, TIAL1, ALDOA, LXN, MLLT6, YWHAE, NACA, PDE1A, PSMB8, FLII, ARNT, AGXT2, KRT8, PGAM4, H3-3B, PTPRA, TMEM167B, ARHGAP23, HLA-DRA, APPL1, AQP3, NSMF, ZNF140, KIFC3, PPA1, ARHGAP18, PCOLCE2, SLC16A9, SERPINH1, STING1, MYL12A, HNF4A, MRPL12, DNAJA1, TSHZ1, SGMS1, AP2B1, USP8, PLOD1, TCF12, TMOD1, ABRAXAS1, EIF3M, MTSS1, GPAT4, EIF2S3B, SNX5, AOC3, SSB, UMOD, ZNG1B, UBE2N, DST, MAGED1, DCAF5, ZFP36L1, DDX18, LATS2, TRPC6, DHRS3, SDF4, ATP1A1, TPM4, ATP6V1E1, VPS29, SCAMP1, GTF2F1, ANP32B, BHMT, MID1IP1, FUBP1, ATP5PF, H2AC20, PRR5, EIF4E2, TEX264, TBCB, SPATA13, MYLIP, MYO1D, SULT1A4, ESD, SLIT3, ATAD3A, ZBTB22, NARS1, SLC12A4, HNRNPF, MRPS18A, P4HTM, CISD3, NSA2, MICU2, PDZK1, SSU72, COX11, FKBP1A, PPP6C, ESAM, ACSL3, CCDC59, PRMT6, ATRX, TOR1AIP2, MYH10, SPHK2, ZNF684, LGMN, TCF21, IFI30, UBE2L3, KRTCAP2, HNRNPR, RPL10A, HIPK1, NPR3, RBM5, HEXIM1, BEX4, MFF, C1S, HNRNPM, MED23, THBS1, FAM50A, PIGP, ETFDH, EMC10, H2AZ1, NPNT, SVIP, EPS8, ACTN4, TIMP1, S100A4, NPC2, UBXN1, ESYT1, HDAC9, EME2, IDH3G, SDHC, H4C4, ACTN1, FKBP10, NDUFS2, POLR1D, SMYD2, PRODH2, APBB3, PARVA, MMP2, BRD7, PIGS, SYNCRIP, QARS1, CYP20A1, PURA, HNRNPD, COL4A2, TRAPPC14, NDUFB4, ARPC3, LAMA5, HERPUD1, PPHLN1, CDC42EP1, ARHGAP35, CCT6A, PABPN1, MAP4K4, SORBS3, SLC28A1, RAPH1, RCN1, CDC37, CCS, LY6E, STXBP3, VPS4B, MSRB3, CNTN1, C6orf89, CSNK2A3, COX6C, GABARAP, SNRPN, CCDC107, ATP6V0C, NDUFS6, SOST, PITPNB, AMOTL1, ZDHHC8, STAT6, MAPK14, MRPL55, THRAP3, TNFRSF4, ZNF318, COMT, PPIE, RBP5, PRMT1, DPYSL3, NBPF12, PCK1, NPTN, PRSS23, COPG1, RERE, HOXD4, PAQR7, MAF, YARS1, MTA1, ARL6IP4, COX7A1, PARP10, ERH, SLC34A1, TERF1, PTCD3, PAX8, PERP, OCIAD2, ATP6V0E1, RSRC2, NBPF19, PRDX1, RPN1, CCDC85C, TOR1AIP1, PALS1, JMJD1C, NEDD8, DNAJC5, XPNPEP2, PIAS2, SNRPD3, AMDHD2, DAP3, XRCC5, TRAPPC5, CDC42EP5, LRP1, EML1, AHCYL1, PLCD3, DAP, SOD1, TAB3, RPS11, CCL21, SUMO1, BHMT2, DMRTC2, PRICKLE1, BACC1, PANK2, COXFA4, ARPC2, DEGS1, PAPLN, CNN3, PDXK, SRSF11, PRP4K, SPI1, HNRNPAB, SAT2, WDR46, UQCRHL, DBNL, SELENOM, BMP1, GFM2, CCT2, LMAN2, SUN1, RABEP2, CLEC18C, SF3B3, MTG1, TUBA1C, FCGR2C, NPM1, ATP6V1A, DVL3, SAFB2, ZNF532, AHDC1, COX6A1, KLF3, LPP, ATG12, PRPF8, NME4, ITGB3, UBE2V1, PPIA, PGD, CTNNA1, PSMD3, AGMAT, PAIP2, SUPT5H, COL18A1, GIPC1, PDIA3, SYNGR2, CAPZB, PFN1, SORT1, SHROOM3, SEMA4C, LHFPL2, CSK, MZF1, RPL30, MXRA7, CFL1, RNH1, LAPTM4A, COBLL1, PARK7, MED22, CCT4, NFE2L1, CYBA, WDR6, SEPTIN5, EDF1, CSF1, DSP, CRKL, PPP1CA, DHX9, DDB1, NDUFS5, C1orf122, ZMAT2, EXOC3, ACLY, DDX54, IRF2BP1, SOX4, DMAC1, STX12, GABPA, LPCAT2, CAD, ALDH1A1, ABCG1, LAMP2, ISLR, SLTM, PPP2R2D, FXR1, TMSB10, MT1H, SACM1L, GLRX, GSTT2, PDXDC1, ENOSF1, KAT2A, PTTG1IP, AP2A2, CDK5RAP3, VPS41, MEF2D, STX4, SLC22A2, VMA21, GET1, CLU, RANBP1, LRP2, PPIAL4F, PSMD8, BRD4, FOXO3, ITGB5, TSPAN2, COL12A1, GSK3A, RANBP2, PAIP1, RALY, AEBP1, EBF1, OTUD7B, PDLIM2, SMARCA2, HNRNPU, MRGPRF, MARCHF7, MYDGF, FYN, ACIN1, PLEKHA4, APOM, FBXW5, H3-3A, MRPL18, ZMIZ2, CHTOP, AGO1, TNK2, ACBD6, PEBP1, COL1A1, NDUFB9, ELOB, AFF4, B4GALT1, CDC73, COX8A, RPL31, ATP5MF, PSMC3, CDC42EP3, TMEM37, GLTP, OGFR, COX6B1, ATP5IF1, MAFK, NDUFB6, PPDPF, NPIPB6, ATXN1, COG3, ANAPC13, SLC2A4RG, AP2M1, SUCLG1, DDX24, TSPAN9, ZFC3H1, SPOCK1, USP10, SNED1, SPOCK2, MRPL30, KANK1, CXXC1, PPP3CB, EIF2S3, MAP6, ATOX1, SPATS2L, CAVIN1, MRPL3, MSL1, EIF3I, WDR72, MAPRE1, COL3A1, RPL18, NDUFB1, AHCTF1, FOXN3, PLD3, UPK3BL2, YTHDC1, PSMD2, NDUFS8, RPS27A, CBFA2T2, TMED3, GPRC5C, PALLD, RSL1D1, LRCH1, RETREG3, CRAT, PRDX5, HDAC1, HSPA9, DAXX, ALDH2, CD24, INTS1, B2M, NBPF26, LMO4, PSMC2, GLUD1

Column: Table1.xlsx-S3_DEG_low-Unnamed_0
Genes (1065): GPR84, DNAI4, TFAP2D, KCNU1, MRTFA, P4HA2, GMEB1, CD28, OR8D4, B3GNT4, IL6, FAM167A, DDX3Y, AS3MT, SIX3, CD1B, BPGM, KRT5, SNUPN, SOX6, DGKK, KDM5D, CNOT10, STXBP6, PAGE1, MFSD2A, TRPA1, GPIHBP1, RNASE13, FAM228B, EFCAB3, ZFYVE28, TGS1, JAKMIP2, RADX, SLC27A6, KLHL35, DDX4, CHST4, OXT, GRIK5, OR4D9, OR5B12, CCDC150, MTHFD2L, POTEG, EDC4, CFAP90, CDHR2, NAGA, CEACAM18, ADRA2C, CDX2, SERHL2, CYP2F1, DERL1, TAS2R8, OR10H5, KRTAP10-6, LAMC2, ZNF595, NXPE4, PROM2, KCNN1, TRABD2A, ACTN2, PHGDH, OR4N2, L3MBTL1, CALML5, TRIM42, USP47, HOXC11, HSD11B1, OTUD3, FCER1A, KIF26B, C4orf50, CLPSL2, SLC38A11, SLCO1A2, FBXO27, CHST6, NPY, DCTPP1, TIMELESS, MAGOHB, SNRNP25, PPP2R5B, BLK, ZNF653, MCHR1, CFAP141, ZFP2, GML, ZNF85, EIF5AL1, DNAI7, LYPD6B, VGF, TINCR, NEUROD2, TFPT, GNPNAT1, LVRN, ZNF100, TRIM29, ZNF181, NUP210L, RDH12, PPP1R3D, LRRC4C, PTPRE, C6orf132, CDHR4, OR10R2, PRR32, THSD1, SHISAL1, CDSN, S100A3, MYH1, GNG14, DDX55, PIGX, LRRC63, OR5W2, CDX4, OR9A4, TSSK3, GBA2, MMP12, CACNA2D4, PDS5B, WRN, WDR62, TMEM229B, ZNF502, NKX2-5, AK3, CENPI, GNPAT, ALX4, TMEM182, XKRX, MTHFR, BNC1, ANP32D, OR8I2, LZTFL1, GABRG3, CFAP91, CENPA, METTL24, KRTCAP3, FLRT3, RERGL, FAM241B, PREX2, C8orf89, ALOX12, DNAJB13, UROC1, FANK1, HPS5, SLC5A8, KRTAP10-11, CHORDC1, TMEM144, RTEL1, CD83, IL9R, TSPAN8, RAX, PDK2, DPRX, RFX1, ELAPOR2, NFIL3, CDC5L, LBHD2, RIMKLA, B3GNT8, EDDM3B, CDC26, SSH2, CCNE2, OR4N4, ARHGAP22, GPR33, TEFM, CABCOCO1, KLK11, HMX2, IL7, SWSAP1, NOL4, PRKACG, RNF175, SATB2, CCDC187, LRRN1, SMCO4, CCL2, SCML1, MSMP, B3GNT3, ANKRD24, BTG4, DNAJB8, GARIN2, PRDM1, NIBAN3, WARS2, GCDH, SLC22A9, PPM1J, SRR, FANCM, ANKUB1, SHISA6, LIPF, ATP5MGL, SMC2, SMIM1, ROBO3, CD34, TRIB3, KRTAP5-4, NFATC2, REEP1, C8A, OR51B5, SAP30, TAS2R19, DRC2, DYRK4, VIP, SERPINB2, KRT6A, MYOD1, ABCA7, GLMN, VEPH1, INSYN2B, VSIG1, PPP1R3F, HMGN5, NANOS1, WDR48, TMEM116, KBTBD13, RTP4, UNCX, PLPPR4, RSPH10B2, ETDB, CDRT4, SDC1, BCL7A, TASP1, SRPK3, SLC35D1, PRRG3, C17orf78, OR5J2, TOMM40L, CFAP418, PSKH1, DYDC2, STC2, FAM216B, ADGRG1, B3GNT7, GP1BA, KLLN, NAGS, AURKC, OR4C12, HYAL1, HSD17B3, CXCL10, SOCS1, INSL4, GAB3, MYO1G, UPF3B, SRGAP3, GAREM1, CSN3, PRDM14, NSUN6, MYL10, CNFN, AQP9, RALGPS2, POC1A, GSDMD, C1GALT1C1, MANBA, TMEM150B, OR6C75, SLC2A11, PSMB11, CFTR, FAM237B, GPR37, B3GALT5, TAS2R13, COPS7B, TP53AIP1, PGLYRP3, DPH6, KCNS2, SRMS, PPP1R13L, SUSD5, TAAR6, BEST3, IL20, PKD1L1, HOXA1, CCN5, PRMT9, OMD, RTL4, OPRL1, PDF, KRTAP5-5, ACSS2, SACK1A, LEP, APOLD1, ZNF114, DNAAF19, GLDN, ZNF749, ENPP5, PLEKHF1, ITGB4, LY6G6F, CIDEC, OR12D3, BMF, CACNA1S, AGBL1, ZNF491, KRT82, MGAT5B, NXPE2, OR6V1, FBXO46, HIGD1C, FOLR3, MST1R, OR14A2, ZNF485, CIROP, H2AC4, TTC6, C8B, LILRA6, MMP3, SLC35B1, A4GNT, RHAG, PTCHD4, SP140, TNRC6A, OR51F2, SSTR1, ABHD8, METAP1D, ZNF222, UGGT2, KCND1, TMEM238, AKAP1, ALOXE3, BPIFB6, USP6, PIK3R5, URAD, PCSK9, KLC3, STX19, DDX52, NEUROG3, ADAM28, UBIAD1, KRTAP10-5, C8orf88, OR56B1, TACC3, GLIPR2, NCKAP5, SOCS4, LACC1, FAM9C, KRT2, TMEM63C, STRA8, ZDHHC7, GPR50, INSM2, LRRC3, SLAMF9, FBXO2, EDDM13, PATE3, SRD5A2, LRRC66, MTNR1A, LRRC24, CLCN4, CCL4L1, SAMD4A, SLC43A1, PIRT, OR5P2, FOXP3, PTCRA, OPRPN, MPC1L, FBLN2, ADGRB3, WFDC8, MRRF, KCNK5, NAA40, DSC2, NKX6-3, NCR3LG1, TRIM31, FYB2, H2AP, AP1AR, ERCC6L2, OR4D2, ZNF681, OPN1LW, GLP1R, STK32C, TTC16, MROH5, VWA2, IGSF11, FNDC9, DSE, MIIP, GLE1, C19orf84, ZNF229, GEN1, MYO5C, XPO6, C22orf42, C9orf43, HAPLN2, TMEM179, GBP1, OIP5, NAA15, IQCF5, CLEC4A, CFAP276, GLB1L3, SLC29A2, DPEP2, ITGAD, ILKAP, MTHFD2, PGAP1, ITIH6, PPP1R36, PDK1, TMEM255A, ULBP2, KRTAP5-9, GPR87, ACTR3B, VXN, ZDHHC14, GBX1, MKS1, LRRC3B, ARFGEF3, MYOT, INSIG1, BTBD18, FCRL6, CDK5R2, LRRN4CL, COMP, PROSER2, DENND2A, GLDC, TAS2R43, TMEM216, PNCK, OR13F1, FOSB, RAD21L1, OXTR, DEFB116, LRRTM1, OR6Q1, SIKE1, TIGD1, LBP, TSGA13, ACKR3, PLA2G1B, CA5A, RSPH1, EI24, SLC23A1, HLCS, MYD88, GDAP2, CYP27C1, LY6H, TMEM239, ARMC9, RDH8, TRIM11, MAG, KCNV1, DUOX2, GRIK3, CASKIN1, NLRP10, C10orf120, CASQ1, TRPC5, MAP7D3, METTL22, DNASE1L2, KIF3A, EIF4A3, OR52N4, PNLDC1, PROCR, PARP1, STAM2, LDHC, KRT38, ERN2, ELAVL4, CLEC2L, MADCAM1, PLEKHD1, STX18, TOMM34, MPL, CFAP73, TSLP, TMEM177, CYP2J2, ZFHX2, CCL27, FGF14, DMAP1, ARHGAP40, OR52K1, PEX11G, SLCO1B3, COL9A3, TGM7, ZMYM1, FOXD1, LTV1, DAZL, ABCB5, N4BP2L1, SLC28A2, DYNLT2, AQP5, CELA3A, KCNMB3, KRTAP5-10, GCSAM, BBOF1, PHF19, KASH5, VAMP4, PRSS55, PTHLH, DCSTAMP, IL26, SPC25, IL2RG, CYP11B2, WDR55, SLC2A7, MCCD1, ZNF879, ABTB3, GPR6, SRL, CAMKMT, GZMH, NIBAN1, SALL2, NKX2-2, SUPT4H1, FBXO44, SCLT1, PLA2G2C, STK26, ZNF487, GRIP1, TMSB4Y, DDX53, TEX101, LIPG, ATP1B4, CIMAP1C, SDS, SLC24A5, LRIT3, FAM111B, DRD2, KBTBD12, ABCG5, IQCF6, UCP1, CENPS, CENPW, STRN3, DRC12, CHRDL2, PERCC1, C1GALT1C1L, MAGEB18, UCP3, PLPPR5, RTL10, URGCP, CLEC4D, IKZF1, FBXO10, SNX31, IL19, MFAP5, DCUN1D5, KRTAP12-1, GGACT, HMGA2, DHFR, PROX2, DHH, GPR157, OR10A3, FASLG, ZNF280A, RFPL1, GRIA4, MS4A2, EPYC, SEMG2, IGLON5, ABCA9, RAG1, ZNF467, IGF2BP3, DLL1, RAET1L, CDRT15L2, ETV7, PWWP3A, C5orf46, KRTAP26-1, SLA2, MKKS, TBX18, TPX2, CLEC4G, OLR1, GPC4, ZC3H12A, SPATA31F1, LYRM7, ZGPAT, CSAG3, FZD5, KBTBD2, ANO3, PDCD1LG2, TMEM132E, TGM5, IRF4, BRSK2, MXD3, DYNC2H1, CCL8, SLC22A7, PEX1, EBF2, DHX16, XAGE1A, MBTD1, BHLHE23, LCOR, KCNK7, MROH2A, ZNF213, HFM1, SYCP3, MAGEA2, HUS1B, OR2A4, TNIP3, MEIOB, ZFAT, KIF5A, CREG2, CTNND2, MT4, CD3D, TULP2, GPR61, MYCL, MYH15, RFPL4A, TRIM40, IFT27, ARFRP1, CCDC38, AARD, SELENOT, MAP3K9, EEF1AKMT3, ISL1, RFESD, PAX3, MDGA2, ZNF750, OOSP4B, SCHIP1, SLC35G1, HES2, PLCB4, CLGN, CELA2A, LGALSL, HDC, MUC21, OR2L2, TP63, ZNF574, ZUP1, DPH3, UQCC3, SOX11, HAND2, ZNF257, CDNF, PPP3CA, CCDC28A, CYSRT1, SUSD1, CAVIN4, SLC24A1, TDRD10, MYL1, TM4SF20, GAD1, SLC24A2, TTC39A, H3-5, OR52I1, PVALEF, PODNL1, INSL5, TMEM145, ARHGAP26, HSPB2, TXNDC16, KEAP1, CDCA7, PACRG, TMEM209, BST1, TMEFF1, INS, SPOCD1, ATAD2B, LPAR4, LOXL2, DEDD, OR6B1, ZNF230, GATA1, OR6C70, OR4C46, TMOD4, CDC42EP2, C1orf74, UCN3, ARSJ, CD180, NIT2, LSM10, GEMIN4, SLC19A3, ZFP57, TF, ADAM18, SHLD3, NRCAM, MYBL1, MCOLN3, CA7, CLDN18, SV2B, CTSK, CCDC63, ADTRP, PAIP2B, FAM135B, OR10H3, FRMD7, NKX3-1, ANKRD40CL, CLEC3A, SLC1A2, NEMP2, RIOK1, SERPINA10, CRISPLD1, ANAPC2, CCN6, ACP7, NMNAT2, PNMA3, AMN, ATCAY, SPRR2F, ASB18, ZNF570, UNC5D, LAMA1, GNMT, PDE6B, IQCF1, EPO, OR2G2, RGS6, GPR78, LHFPL1, OR11G2, IL22RA1, ZNF852, CHRM3, TRDMT1, DRC7, GPR141, CYLC2, SUV39H2, TSBP1, TIGD7, CPB1, CIPC, NANOGP8, SYT14, SEPTIN1, USP51, AIM2, TTC23, HAP1, SYNGR1, SELENOI, RAET1G, LSMEM2, C17orf67, CDC14C, ASH2L, CFHR1, DPY19L4, MTUS2, CLDN9, ADPRM, OR4D6, CYP21A2, HEATR6, FBXL22, OTOP2, ACAN, CDCA3, GABRB3, PGAP2, TATDN3, POLR3GL, PYDC2, LRRTM2, TRHR, DHX34, ADAMTS17, CARD18, PLPPR3, PRR23B, DLK2, MKRN2OS, RP9, DNAJC21, CDK15, SCN9A, NPAS3, PRDM12, UBE2F, MEIOSIN, SIK3, KCNH2, KRT81, CATSPERD, GADL1, MALRD1, C20orf204, TMEM259, PIM2, TBXT, KCNK3, NXPE1, CAAP1, KCNT1, ABCC8, MCF2, TMEM151B, ANKRD20A1, POU6F2, APOB, ALPK3, SLC22A10, SMCO2, KY, RGS1, MS4A6E, LRP2BP, PEBP4, HOXC13, ZPBP2, KIF21A, TREX1, CDC34, RBP3, WFIKKN2, DCDC2B, BRMS1L, WEE2, PADI6, SPRR2G, RMI1, ZNF157, C1orf141, CDYL2, SCAI, SPATA2, ESPNL, CES3, KRT4, PELI3, GUCA2A, RDH16, SNAP91, FZD9, DIPK1A, BORA, AKNAD1, OR1J2, NECAP1, STK31, TAF5L, SLC2A14, RABGAP1L, NECTIN4, CYP11A1, HSF5, GTF3C5, GP9, OBP2B, CCDC43, NAALADL1, GCH1, IGFL4, SIX4, C11orf91, RCE1, FAM234B, CARD14, TENT5C, NR4A2, NPPC, CYTL1, PATE2, TRPV6, VHLL, GRM6, MAPK8IP1, ELL3, CEP112, ZNF836, PRELID3A, ZNF451, C1orf216, GUCA1C, CAMSAP3, OR9K2, COCH, GYG2, OR10G9, SFTA2, LETM2, CBLN2, VWA5A, TAS2R39, RNF38, ZNF215, CUTC, FTHL17, RBM20, SAMD1, TUBA3C, DISP1, GPR85, BTN1A1, SLC35G2, SLC52A1, HHEX, PRCD, RASSF5, SLC22A25, JADE1, LMLN, STOX1, ALG8, GRTP1, NKG7, SLC24A4, C2CD2, ZNF772, MAFF, CATSPERE, TNNI1, RIMBP2, GYS1, TMC2, ADAMTS6, ZNF138, EML5, SCRT2, OR7G3, CNBD2, TIGD2, EID2B, ASAH2B, CTXND1, TMEM52B, CLYBL, RNF113A, MXRA5, CCDC172, GIMAP1, SPIN4, RAB25
